Paper: PMC13759317
Source: Rummagene, which extracts columns of genes from supplementary tables. Genes are given as human symbols even where the study used another organism, and not in the table's order.

Column: 41594_2026_1911_MOESM3_ESM.xlsx-Final_results-Symbol; 41594_2026_1911_MOESM3_ESM.xlsx-RBP_information-Symbol
Genes (728): A1CF, ABT1, ACAA2, ACTN4, ADAD2, ADAR, ADARB1, ADK, AGGF1, AGO1, AGO2, AGO3, AHNAK, AIMP1, AK8, AKAP17A, ALDH18A1, ALDH6A1, ALYREF, ANKHD1, ANXA2, APEH, APOBEC3A, APOBEC3B, APOBEC3C, APOBEC3D, APOBEC3F, APOBEC3G, APOBEC3H, ARL6IP4, ASCC1, ASCC3, ASS1, ATP5F1C, BCCIP, BCDIN3D, BMS1, BOLL, BST2, BTG1, BTG2, BTG3, BTG4, BTN3A3, BUD13, BYSL, BZW1, C1D, C1orf35, CALR, CAVIN1, CCAR2, CCDC137, CCDC59, CCDC9, CCNL1, CCNL2, CCT4, CCT6A, CDC40, CDC42EP4, CDK12, CELF1, CELF3, CELF4, CELF5, CHAF1B, CHD2, CHTOP, CIRBP, CISD2, CLASRP, CLK2, CLK3, CLP1, CMSS1, CNBP, CNOT10, CNOT2, CNOT4, CNOT6, CNOT6L, CNOT7, CNOT8, COA6, CORO1A, CPEB1, CPEB2, CPEB4, CPNE3, CPSF1, CPSF2, CPSF3, CPSF4, CPSF4L, CPSF6, CPSF7, CSTF1, CSTF2, CSTF2T, CSTF3, CTNNA1, CWC15, DARS1, DAZ3, DAZ4, DAZAP1, DBR1, DCD, DCN, DCP1A, DCP2, DDX1, DDX11, DDX17, DDX18, DDX19A, DDX19B, DDX21, DDX23, DDX27, DDX28, DDX31, DDX39A, DDX41, DDX43, DDX47, DDX49, DDX5, DDX52, DDX53, DDX54, DDX55, DDX56, DDX59, DDX6, DDX60, DGCR8, DHX16, DHX30, DHX33, DHX35, DHX36, DHX37, DHX40, DHX58, DHX8, DICER1, DIMT1, DIS3L, DKC1, DMGDH, DNAJC17, DNAJC2, DNAJC5, DND1, DNTTIP2, DPPA5, DUS2, DUT, DYNC1H1, DYNC1LI1, DZIP3, EBNA1BP2, EDC3, EDF1, EEF1A1, EFTUD2, EIF2AK2, EIF2S2, EIF3C, EIF3D, EIF3G, EIF3H, EIF3L, EIF4A1, EIF4A3, EIF4B, EIF4H, EIF5B, ELAC2, ELAPOR1, ELAVL2, ELAVL4, ELMOD3, EMG1, ENOX2, ERAL1, ESRP1, EXOSC10, EXOSC2, EXOSC4, EXOSC8, EZR, FAM120A, FAM32A, FANCM, FASN, FASTK, FASTKD2, FASTKD3, FBL, FCF1, FDPS, FIP1L1, FKBP3, FKBP4, FLYWCH2, FRG1, FSAF1, FSCN1, FTO, FTSJ3, FUBP1, FUBP3, FUS, FXR2, FZD3, FZD8, G3BP1, G3BP2, GANAB, GAPDH, GAR1, GFM1, GLE1, GLRX3, GNL2, GNL3, GNL3L, GPANK1, GPATCH2, GPATCH4, GRB2, GRN, GSPT1, GSPT2, GTF2E2, GTF2F1, GTPBP10, GTPBP4, GTSF1, GTSF1L, H1-2, H4C8, HADHB, HDGF, HEATR1, HERC5, HFM1, HMGB1, HMGB2, HNRNPA1, HNRNPA2B1, HNRNPC, HNRNPCL1, HNRNPD, HNRNPDL, HNRNPF, HNRNPH1, HNRNPH2, HNRNPK, HNRNPLL, HNRNPR, HNRNPUL1, HSP90AA1, HSPA8, HSPA9, HSPB1, HSPD1, HTATSF1, IFI16, IFIH1, IFIT2, IGF2BP2, IGF2BP3, ILF2, ILF3, INTS11, INTS6, ISY1, KHDRBS2, KNOP1, KRR1, KRT18, LARP1, LARP1B, LARP4, LARP4B, LARP6, LARP7, LGALS3, LIN28A, LIN28B, LLPH, LSM1, LSM10, LSM4, LSM6, LSM7, LUC7L, LUC7L2, LUC7L3, LYAR, MAK16, MAP4, MATR3, MAZ, MBNL1, MBNL2, MDH2, MECP2, MEPCE, METTL16, METTL3, MFAP1, MRM1, MRM3, MRPL1, MRPL11, MRPL13, MRPL3, MRPL30, MRPL32, MRPL37, MRPL39, MRPL4, MRPL41, MRPL43, MRPL45, MRPS11, MRPS15, MRPS23, MRPS24, MRPS30, MRPS31, MRPS35, MRPS5, MRPS7, MRTO4, MSI2, MTDH, MTPAP, MTREX, NAA15, NAA38, NANOS2, NANOS3, NAP1L3, NAT10, NDUFV3, NELFE, NGDN, NGRN, NHP2, NIFK, NIP7, NKRF, NMD3, NOA1, NOB1, NOC2L, NOL10, NOL12, NOL7, NOL8, NOLC1, NONO, NOP16, NOP2, NOP53, NOP56, NOP58, NOP9, NOSIP, NOVA1, NPM1, NPM3, NSA2, NSUN2, NUDT16, NUDT16L1, NUDT21, NUFIP2, NUP35, NUSAP1, NXF1, NXF2, NXF3, OASL, P4HB, PA2G4, PABPC5, PABPN1L, PAN3, PAPOLA, PAPOLG, PARN, PARP12, PATL1, PCBP1, PCBP3, PCBP4, PDIA3, PDIA4, PEG10, PES1, PINX1, PIWIL1, PIWIL4, PKM, PLPP6, PLRG1, PNLDC1, PNN, PNO1, PNRC2, POLDIP3, POLK, POLR2G, POLR3E, POU5F1, PPAN, PPIA, PPIE, PPIG, PPIL4, PPP1CA, PPP1CB, PRKRA, PRP4K, PRPF19, PRPF3, PRPF31, PRPF38B, PRPF4, PRPF40A, PRPF6, PRR3, PRRC2B, PSMC1, PSMD4, PSPC1, PTBP3, PTCD1, PTCD2, PTCD3, PTRH1, PUF60, PUM3, PURB, PURG, PUS7, PUS7L, PWP2, QKI, RACK1, RALY, RALYL, RAN, RBBP6, RBFOX1, RBFOX2, RBM10, RBM11, RBM12, RBM12B, RBM14, RBM15, RBM15B, RBM17, RBM18, RBM19, RBM22, RBM23, RBM24, RBM25, RBM26, RBM28, RBM3, RBM34, RBM38, RBM4, RBM42, RBM45, RBM46, RBM47, RBM4B, RBM5, RBM6, RBM7, RBM8A, RBMS1, RBMS2, RBMX2, RBMY1F, RBPMS, RC3H2, RDX, REPIN1, REXO4, RIDA, RNPC3, RNPS1, RO60, RPGR, RPL10A, RPL13A, RPL14, RPL15, RPL18A, RPL19, RPL21, RPL22, RPL23, RPL23A, RPL27, RPL28, RPL3, RPL30, RPL32, RPL35, RPL35A, RPL36, RPL4, RPL6, RPL7, RPL7L1, RPL8, RPLP0, RPN1, RPP21, RPP25, RPP30, RPS10, RPS11, RPS15A, RPS19BP1, RPS2, RPS20, RPS21, RPS28, RPS3, RPS3A, RPS4X, RPS6, RPS7, RPS8, RPUSD3, RPUSD4, RRP36, RRP7A, RRP8, RRS1, RSL1D1, RTCA, RTN4, SAFB2, SAMD4A, SAMSN1, SARNP, SART3, SBDS, SCAF11, SCAF8, SCG3, SEC61B, SEC63, SECISBP2, SERBP1, SF1, SF3A2, SF3A3, SF3B2, SF3B3, SF3B4, SFPQ, SFSWAP, SKIC2, SLBP, SLC25A5, SLC3A2, SLC7A9, SLIRP, SMG6, SMN1, SMNDC1, SNIP1, SNRNP27, SNRNP35, SNRNP40, SNRNP70, SNRPA, SNRPB, SNRPB2, SNRPD2, SNRPE, SNRPF, SNRPG, SNRPN, SNURF, SNW1, SPATS2, SPATS2L, SRBD1, SREK1, SRFBP1, SRP14, SRP68, SRPK2, SRPRA, SRSF1, SRSF10, SRSF11, SRSF12, SRSF2, SRSF3, SRSF4, SRSF5, SRSF6, SRSF7, SRSF8, SRSF9, SSBP1, SSRP1, STAU1, STAU2, STIP1, STXBP1, SUCLG1, SUGP1, SUGP2, SUMO1, SUPT5H, SURF6, SYF2, SYMPK, SYNCRIP, TAF15, TARDBP, TASOR, TDRD3, TDRD9, TEFM, TENT5A, TERT, TES, TFB1M, TFIP11, THOC1, THOC3, THOC5, THOC6, THRAP3, THUMPD1, TIAL1, TOB1, TOB2, TOE1, TOP3B, TPD52L2, TPT1, TRA2A, TRA2B, TRAP1, TRIM39, TRIM56, TRIP6, TRMT10C, TRMT1L, TRMT2A, TRMT6, TRMU, TRNAU1AP, TRUB2, TSLIG3A, TSR1, TUFM, TUT4, TUT7, TWF2, U2AF1, U2AF2, UBAP2L, UBE2I, UCHL5, USP32, USP36, UTP11, UTP14A, UTP15, UTP23, UTP25, UTP3, UTP4, WDR3, WDR33, WDR36, WDR6, XPO1, XPO5, XRCC6, XRN2, YARS1, YTHDC1, YTHDF1, YTHDF2, YTHDF3, YWHAE, YWHAG, ZC3H11A, ZC3H14, ZC3H18, ZC3H7A, ZC3H8, ZC3HAV1, ZCCHC17, ZCCHC7, ZCCHC9, ZCRB1, ZFC3H1, ZFP36L1, ZFP36L2, ZGPAT, ZMAT3, ZRANB2, ZRSR2, ZYX

Column: 41594_2026_1911_MOESM3_ESM.xlsx-Comparison_with_Luo_et_al-Symbol
Genes (635): ABT1, ACAA2, ACTN4, ADAD2, ADAR, ADARB1, AGO1, AGO2, AGO3, AHNAK, AIMP1, AK8, AKAP17A, ALDH18A1, ALDH6A1, ALYREF, ANXA2, APEH, APOBEC3A, APOBEC3B, APOBEC3C, APOBEC3D, APOBEC3F, APOBEC3G, APOBEC3H, ARL6IP4, ASCC1, ASS1, ATP5F1C, BCCIP, BCDIN3D, BOLL, BST2, BTG1, BTG2, BTG3, BTG4, BUD13, BYSL, BZW1, C1D, C1orf35, CAVIN1, CCAR2, CCDC137, CCDC59, CCDC9, CCNL1, CCNL2, CCT4, CCT6A, CDC40, CDC42EP4, CDK12, CELF3, CELF4, CELF5, CHAF1B, CHTOP, CIRBP, CISD2, CLASRP, CLK2, CLK3, CLP1, CNBP, CNOT10, CNOT2, CNOT4, CNOT6L, CNOT7, CORO1A, CPEB1, CPEB2, CPEB4, CPSF1, CPSF3, CPSF4, CPSF4L, CPSF6, CPSF7, CSTF1, CSTF2T, CSTF3, CTNNA1, CWC15, DARS1, DAZ3, DAZ4, DAZAP1, DBR1, DCD, DCN, DCP1A, DCP2, DDX1, DDX11, DDX17, DDX18, DDX19A, DDX19B, DDX21, DDX23, DDX27, DDX28, DDX31, DDX39A, DDX43, DDX47, DDX49, DDX5, DDX52, DDX53, DDX54, DDX55, DDX56, DDX59, DDX6, DDX60, DGCR8, DHX16, DHX30, DHX33, DHX35, DHX37, DHX40, DHX58, DHX8, DICER1, DIMT1, DKC1, DMGDH, DNAJC17, DNAJC2, DNAJC5, DND1, DNTTIP2, DUS2, DYNC1H1, DYNC1LI1, DZIP3, EBNA1BP2, EDC3, EDF1, EEF1A1, EFTUD2, EIF2S2, EIF3C, EIF3D, EIF3G, EIF3H, EIF3L, EIF4A1, EIF4A3, EIF4B, EIF4H, ELAC2, ELAPOR1, ELAVL2, ELAVL4, ELMOD3, ERAL1, ESRP1, EXOSC10, EXOSC2, EZR, FAM120A, FAM32A, FANCM, FASN, FASTK, FASTKD2, FASTKD3, FBL, FCF1, FDPS, FIP1L1, FKBP3, FKBP4, FLYWCH2, FRG1, FSAF1, FSCN1, FTO, FTSJ3, FUBP1, FUBP3, FXR2, FZD3, FZD8, G3BP1, G3BP2, GANAB, GAPDH, GAR1, GFM1, GLE1, GLRX3, GNL2, GNL3, GNL3L, GPANK1, GPATCH2, GPATCH4, GRB2, GRN, GSPT2, GTF2E2, GTF2F1, GTPBP10, GTPBP4, GTSF1, GTSF1L, H1-2, H4C8, HADHB, HDGF, HEATR1, HERC5, HMGB2, HNRNPA1, HNRNPCL1, HNRNPD, HNRNPDL, HNRNPF, HNRNPH2, HNRNPLL, HNRNPR, HNRNPUL1, HSP90AA1, HSPA8, HSPA9, HSPB1, HSPD1, IFI16, IFIH1, IFIT2, IGF2BP2, IGF2BP3, ILF3, INTS6, ISY1, KHDRBS2, KNOP1, KRR1, KRT18, LARP1, LARP1B, LARP4, LARP4B, LARP6, LARP7, LGALS3, LIN28A, LIN28B, LLPH, LSM10, LSM4, LSM6, LSM7, LUC7L, LUC7L2, LYAR, MAK16, MAP4, MATR3, MAZ, MBNL1, MBNL2, MDH2, MECP2, METTL16, METTL3, MFAP1, MRM1, MRM3, MRPL1, MRPL11, MRPL13, MRPL3, MRPL30, MRPL32, MRPL37, MRPL39, MRPL4, MRPL41, MRPL43, MRPL45, MRPS11, MRPS15, MRPS23, MRPS24, MRPS30, MRPS31, MRPS35, MRPS5, MRPS7, MRTO4, MSI2, MTDH, MTREX, NAA15, NAA38, NANOS2, NANOS3, NAP1L3, NAT10, NDUFV3, NELFE, NGDN, NGRN, NIFK, NIP7, NMD3, NOA1, NOB1, NOC2L, NOL12, NOL7, NOLC1, NONO, NOP16, NOP2, NOP53, NOP56, NOP58, NOP9, NOSIP, NOVA1, NPM1, NPM3, NSA2, NSUN2, NUDT16, NUDT16L1, NUDT21, NUFIP2, NUP35, NUSAP1, NXF2, NXF3, OASL, P4HB, PA2G4, PABPC5, PABPN1L, PAPOLG, PARN, PARP12, PATL1, PCBP1, PCBP3, PCBP4, PDIA3, PDIA4, PEG10, PES1, PINX1, PIWIL1, PIWIL4, PKM, PLPP6, PLRG1, PNLDC1, PNN, PNRC2, POLDIP3, POLR2G, POLR3E, POU5F1, PPAN, PPIA, PPIE, PPIG, PPIL4, PPP1CA, PRKRA, PRPF19, PRPF3, PRPF31, PRPF4, PRPF40A, PRPF6, PRR3, PRRC2B, PSMC1, PSMD4, PSPC1, PTBP3, PTCD1, PTCD2, PTCD3, PTRH1, PUF60, PUM3, PURB, PURG, PUS7, PWP2, QKI, RACK1, RALY, RALYL, RAN, RBBP6, RBFOX1, RBFOX2, RBM10, RBM11, RBM14, RBM15, RBM17, RBM18, RBM19, RBM22, RBM23, RBM24, RBM25, RBM26, RBM28, RBM3, RBM34, RBM38, RBM4, RBM42, RBM45, RBM46, RBM47, RBM6, RBM7, RBM8A, RBMS1, RBMS2, RBMX2, RBMY1F, RBPMS, RC3H2, RDX, REPIN1, REXO4, RIDA, RNPC3, RNPS1, RO60, RPL13A, RPL14, RPL15, RPL18A, RPL19, RPL21, RPL22, RPL23, RPL23A, RPL27, RPL28, RPL3, RPL30, RPL32, RPL35, RPL35A, RPL4, RPL6, RPL7, RPL7L1, RPL8, RPLP0, RPN1, RPP21, RPP25, RPP30, RPS10, RPS11, RPS15A, RPS2, RPS28, RPS3, RPS3A, RPS4X, RPS6, RPS7, RPS8, RPUSD3, RPUSD4, RRP7A, RRP8, RRS1, RSL1D1, RTCA, RTN4, SAFB2, SARNP, SART3, SBDS, SCAF11, SCAF8, SCG3, SEC61B, SEC63, SERBP1, SF1, SF3A2, SF3B2, SF3B3, SF3B4, SFPQ, SFSWAP, SKIC2, SLBP, SLC25A5, SLC7A9, SLIRP, SMG6, SMN1, SMNDC1, SNIP1, SNRNP27, SNRNP35, SNRNP40, SNRNP70, SNRPA, SNRPB, SNRPB2, SNRPE, SNRPF, SNRPN, SNURF, SNW1, SPATS2, SPATS2L, SRBD1, SREK1, SRFBP1, SRP14, SRP68, SRPK2, SRPRA, SRSF1, SRSF10, SRSF11, SRSF12, SRSF2, SRSF3, SRSF4, SRSF5, SRSF6, SRSF7, SRSF8, SRSF9, STAU1, STAU2, STIP1, STXBP1, SUCLG1, SUGP1, SUGP2, SUMO1, SUPT5H, SURF6, SYF2, SYMPK, SYNCRIP, TARDBP, TDRD9, TEFM, TENT5A, TERT, TFB1M, TFIP11, THOC1, THOC3, THOC5, THOC6, THRAP3, THUMPD1, TIAL1, TOB1, TOB2, TOE1, TOP3B, TPD52L2, TPT1, TRA2A, TRA2B, TRAP1, TRIP6, TRMT10C, TRMT1L, TRMT2A, TRMT6, TRMU, TRNAU1AP, TRUB2, TSLIG3A, TSR1, TUT4, TUT7, TWF2, U2AF1, U2AF2, UBAP2L, UBE2I, UCHL5, USP32, USP36, UTP11, UTP15, UTP23, UTP25, UTP4, WDR36, WDR6, XPO5, XRCC6, XRN2, YARS1, YTHDC1, YTHDF1, YTHDF2, YTHDF3, YWHAE, YWHAG, ZC3H7A, ZC3HAV1, ZCCHC17, ZCCHC7, ZCCHC9, ZCRB1, ZFC3H1, ZFP36L1, ZFP36L2, ZGPAT, ZMAT3, ZRANB2, ZRSR2, ZYX

Column: 41594_2026_1911_MOESM4_ESM.xlsx-secondary_screen-Symbol; 41594_2026_1911_MOESM4_ESM.xlsx-secondary_screen-Unnamed_12; 41594_2026_1911_MOESM4_ESM.xlsx-secondary_screen-Unnamed_25
Genes (74): ANXA2, ASS1, BOLL, BTG1, CCDC9, CDC42EP4, CLK2, CNOT2, CNOT4, CNOT7, CPSF7, CSTF1, DCP1A, DDX1, DDX19A, DDX19B, DDX39A, DDX47, DDX5, DDX52, DDX55, DDX6, DGCR8, DHX30, DKC1, DNAJC2, EDC3, EIF3C, EIF4A1, FIP1L1, G3BP1, G3BP2, GLRX3, GRB2, GTF2E2, GTPBP4, HEATR1, LARP4, LARP4B, LSM6, MRPL4, NAA38, NANOS3, NELFE, NOB1, NUFIP2, PINX1, PKM, PRRC2B, PUF60, RBFOX1, RBM15, RBM17, RBM23, RBM4, RBPMS, RPL21, RPL32, RPS10, SBDS, SPATS2L, SRSF10, SRSF4, SRSF6, SUMO1, THOC1, TOB2, TRA2B, U2AF1, U2AF2, YARS1, YTHDF2, ZC3HAV1, ZRSR2

Column: 41594_2026_1911_MOESM4_ESM.xlsx-exocircFirefly_screen-RBP
Genes (49): ACAA2, AK8, APOBEC3C, BCCIP, BCDIN3D, BYSL, CCDC137, CORO1A, DARS1, DDX21, DHX30, DNAJC2, EEF1A1, EFTUD2, EIF4A1, EIF5B, FAM120A, G3BP1, G3BP2, GAPDH, GFM1, GLRX3, HSPB1, IFI16, ILF3, LARP1B, LARP7, MRPL11, NOB1, NUFIP2, PEG10, PKM, PWP2, RACK1, RBM23, RBPMS, RPL21, RPL32, RPL35, RPS10, RTN4, SBDS, SNRPB2, SPATS2, TENT5A, TES, THUMPD1, YWHAE, ZCCHC7

Column: 41594_2026_1911_MOESM4_ESM.xlsx-exocircFirefly_screen-Unnamed_8; 41594_2026_1911_MOESM4_ESM.xlsx-exocircFirefly_screen-Unnamed_21
Genes (50): ACAA2, AK8, APOBEC3C, BCCIP, BCDIN3D, BYSL, CCDC137, CORO1A, DARS1, DDX21, DDX55, DHX30, DNAJC2, EEF1A1, EFTUD2, EIF4A1, EIF5B, FAM120A, G3BP1, G3BP2, GAPDH, GFM1, GLRX3, HSPB1, IFI16, ILF3, LARP1B, LARP7, MRPL11, NOB1, NUFIP2, PEG10, PKM, PWP2, RACK1, RBM23, RBPMS, RPL21, RPL32, RPL35, RPS10, RTN4, SBDS, SNRPB2, SPATS2, TENT5A, TES, THUMPD1, YWHAE, ZCCHC7

Column: 41594_2026_1911_MOESM6_ESM.xlsx-Sheet1-genes
Genes (179): ACIN1, ACTG1, ALDH1L2, ANKRD26, ATAD3A, ATP5F1A, BANF1, BCLAF1, BLM, C1QBP, CAD, CCT2, CDC5L, CEP170, CLK2, CLK3, DCP1A, DDX17, DDX21, DDX5, DHX9, DLAT, DSP, EDC3, EDC4, EFTUD2, EIF4A3, EMD, ENO1, ERH, FXR2, GAPDH, GLS, GNL3, GPATCH8, H1-2, H3C15, H4C1, HERC2, HNRNPA1, HNRNPA2B1, HNRNPC, HNRNPF, HNRNPH1, HNRNPK, HNRNPM, HNRNPU, HSP90AB1, HSPA5, HSPA8, HSPA9, HSPD1, IGF2BP1, IRF2BP1, IRF2BP2, IRF2BPL, KCTD15, KIF7, KRT18, LIG3, LUC7L2, MAGOHB, MAP7D1, MATR3, MTCL1, MTCL2, MTREX, MYH9, NEURL4, NPM1, NUCLEOLIN, PABPC4, PARP1, PCMT1, PDHA1, PDHB, PGAM5, PHLDB1, PKM, PNN, PRPF19, PRPF8, PSMF1, RBM14, RBM15, RNPS1, RPA1, RPA2, RPA3, RPL10, RPL11, RPL12, RPL13, RPL14, RPL15, RPL18, RPL18A, RPL19, RPL21, RPL23, RPL23A, RPL24, RPL27, RPL27A, RPL28, RPL29, RPL3, RPL30, RPL31, RPL32, RPL34, RPL35, RPL35A, RPL36, RPL38, RPL4, RPL5, RPL6, RPL7, RPL7A, RPL8, RPL9, RPLP2, RPS11, RPS12, RPS13, RPS14, RPS16, RPS17, RPS18, RPS19, RPS2, RPS20, RPS23, RPS24, RPS27, RPS3, RPS3A, RPS4X, RPS5, RPS6, RPS8, RPS9, SEC16A, SETD1B, SHTN1, SLC25A5, SNRNP200, SRRM1, SRRM2, SRSF1, SRSF10, SRSF3, SRSF4, SRSF5, SRSF6, SRSF7, SRSF9, TFAM, THRAP3, TKT, TMPO, TOP3A, TRA2A, TRA2B, TRIM21, TUBA1B, TUBB, TUFM, VIM, VIRMA, WDR81, WDR91, WTAP, XRCC5, XRCC6, YWHAE, ZCCHC8, ZMYM4

Column: 41594_2026_1911_MOESM8_ESM.xlsx-antibodies-Unnamed_1
Genes (8): EIF3A, EIF3B, EIF4A3, EIF4B, EIF4G1, IGF2BP1, LARP4B, RBM15
